Paper: PMC12250802
Source: Rummagene, which extracts columns of genes from supplementary tables. Genes are given as human symbols even where the study used another organism, and not in the table's order.

Column: nutrients-17-02082.nxml-Table_1-Gene
Genes (9): MAS1, ACE2, TLR4, TLR9, MRC1, CCL2, ACE, AGTR1, CD86
